Paper: PMC8856807
Gene lists read by software from the paper's tables and supplementary files (Rummagene). Names were converted to human gene symbols, whatever the organism studied; row order is not kept.

Column: JO2022-9913206.nxml--Genes; JO2022-9913206.nxml--Symbol
Caption: Supplementary Figures 3(d)–3(i)). The final seven-gene signature was calculated using multivariate Cox survival analysis (**Table 3**)  Univariate Cox regression analysis result of seven genes in the training setCHRDL1GAPDHGNPNAT1HTATIP2MFI2PKP2RGS20
Genes (7): CHRDL1, GAPDH, GNPNAT1, HTATIP2, MELTF, PKP2, RGS20
